Paper: PMC5574249
Source: Rummagene, which extracts columns of genes from supplementary tables. Genes are given as human symbols even where the study used another organism, and not in the table's order.

Column: 13058_2017_861_MOESM1_ESM.xlsx-Sheet1-77_genes
Caption: The significant number of genes in the model (n = 77, Additional file **1**)  BRCA1ness signature genes. (XLSX 40 kb)
Genes (76): CDCA7, ATP8A1, DSC2, PLAAT1, ADRB2, PTCRA, SCML4, ROPN1B, FUCA1, RAD51AP1, PHGDH, UGT8, GABBR2, MFAP4, BASP1, TPX2, H1-1, CDCA3, FAM241B, CDT1, TMEM38A, TTK, IQGAP3, PLCB4, TBC1D9, CCNA2, MCM2, MELK, KCNK5, CHAF1B, ACTR3B, KLF2, PROM1, KRTCAP3, CLEC10A, OGN, PADI2, ROPN1, RPL39L, HDC, JAML, VGLL1, GIMAP7, EXO1, ELF5, GMFG, PTGDS, CENPA, SUV39H2, CEP55, ABCA6, TTYH1, GIMAP5, FOXM1, LILRB5, TBC1D10C, AURKB, HORMAD1, CDCA5, PIMREG, CDC20, PLEKHB1, SLC40A1, TRIM2, IRAG2, PSAT1, B3GNT5, MCM10, TFCP2L1, CENPF, CFD, CDCA8, CITED4, SLC7A8, NRTN, ITM2A
